Paper: PMC8632764
Gene lists read by software from the paper's tables and supplementary files (Rummagene). Names were converted to human gene symbols, whatever the organism studied; row order is not kept.

Column: fonc-11-763232.nxml--Unnamed_0
Caption: expressed in R-AML and might interact with CENPE were screened ( Figure 5A and **Table 2**)  The correlation between CENPE and RBPsVIMLIN28AMSI1SLTMFMR1FBLACIN1TARDBPSRSF3HNRNPKHNRNPCU2AF1TNRC6ANPM1RBM5SRSF9HNRNPA1CNBPLARP4BEIF4A3YWHAGIGF2BP3SBDSKHDRBS2KHDRBS3
Genes (12): ASPM, BUB1B, CCNB2, CDCA8, CENPE, CENPF, CEP55, DLGAP5, HMMR, KIF11, KIF15, NCAPG2

Column: fonc-11-763232.nxml--Gene
Genes (25): ACIN1, CNBP, EIF4A3, FBL, FMR1, HNRNPA1, HNRNPC, HNRNPK, IGF2BP3, KHDRBS2, KHDRBS3, LARP4B, LIN28A, MSI1, NPM1, RBM5, SBDS, SLTM, SRSF3, SRSF9, TARDBP, TNRC6A, U2AF1, VIM, YWHAG
